Source: Rummagene, which extracts columns of genes from supplementary tables. Genes are given as human symbols even where the study used another organism, and not in the table's order.

Genes (15): ADAM19, BLNK, CD74, CD79A, EBF1, EPC1, FCRL1, GNG7, GTSF1, HLA-DQA1, HLA-DQA2, HLA-DQB1, PAX5, PPDPF, VPREB3
Column: 12967_2015_428_MOESM2_ESM.docx-0-Gene

Genes (15): CD1C, EIF4EBP1, GZMM, HLA-DQB2, KRTAP10-2, LY6E, MIF, MYC, P2RX5, PGLS, POU2AF1, SPIB, TLR7, TRAPPC6A, XCL1
Column: 12967_2015_428_MOESM2_ESM.docx-0-Gene_1

Genes (15): AMPD3, ASF1B, BIRC3, C8orf74, CLEC17A, CYP4A22, DNAJC15, GARIN5B, ITM2C, LTB, NINJ1, NOTUM, OR6N2, PSENEN, TCF7
Column: 12967_2015_428_MOESM2_ESM.docx-0-Gene_2

Genes (45): AAK1, BTLA, BYSL, CDKN2AIP, CETN3, CHKA, DNTTIP2, EBF1, EEIG2, EOGT, FCRL1, GID8, GIMAP5, GIMAP6, GIMAP8, GSTM2, H1-3, H2BC14, H2BC17, H4C4, HNRNPA1, IFIT1, MAML2, MCUB, MPC1, NCOA1, OR11H12, OTULIN, P2RX5, PGK1, PPT1, RABGGTB, RPL13, RSAD2, SLC38A1, SRSF2, TGFB1, TIPARP, TMA16, TP53TG5, TPTE2, XAF1, YOD1, ZC3H12A, ZNF267
Column: 12967_2015_428_MOESM3_ESM.docx-0-Gene

Genes (44): ACSL3, ADIPOR1, AHR, AP3M2, BTG2, CDHR1, CHUK, CRY1, DBF4, DCTN4, DDX20, DENND1B, DIPK2A, FBXO33, GADD45A, GNAQ, HSPA13, IL6ST, ING2, KBTBD2, KDM7A, KLF11, LY6G5B, NFKB1, OSER1, PDPR, RIPK2, RLF, RLIM, SKIL, SLC25A33, SLC35A3, SLC38A2, SLC71A1, SPTY2D1, TAF9B, TANC2, TGFBRAP1, THAP12, TUBA4A, USPL1, WDR47, ZDHHC7, ZFP36
Column: 12967_2015_428_MOESM3_ESM.docx-0-Gene_1

Genes (38): BRMS1L, CD160, CD83, CHD1, CPEB2, EIF4A1, EIF4A2, ELL2, GZF1, IER3, LDHA, LRRFIP1, LY6G5B, MAFG, NR1D2, NR4A2, OTULINL, PIGT, PIM3, RGPD1, RGPD4, RGPD5, RGPD8, RGS1, RGS2, RNF138, SCML1, SERTAD2, SIK1, SLC7A5, SMAD7, TAF1D, TENT4B, TM6SF1, TNFAIP3, TUBB1, ZNF14, ZRANB2
Column: 12967_2015_428_MOESM3_ESM.docx-0-Gene_2

Genes (66): ADHFE1, AMY2A, AMY2B, ANAPC4, ANKRD36, ANKRD36B, ANKZF1, ARGLU1, ARHGAP12, C5orf63, CAPRIN2, CCDC146, CCDC66, CD160, CDK5RAP3, CEP95, CRYGS, DZIP3, EIF4A1, EIF4A2, EMC2, ERMARD, EXOSC8, FASTKD4, GBP3, GK5, GOLGA8A, GOLGA8B, GSAP, HSPA8, KLHDC1, KLRC4, LUC7L3, METTL3, MGME1, MITD1, MOSPD2, NAA40, NAPB, NMRK1, NPFF, ORM2, PCGF3, PIGT, PPWD1, RAB28, RABGGTB, RARS1, RNF185, RPL13A, RPL17, RPS3A, SLFN13, SP140L, SPDL1, TAF1D, TRMT13, VAMP1, VPS29, YTHDC2, ZNF224, ZNF322, ZNF558, ZNF585B, ZNF600, ZNF780B
Column: 12967_2015_428_MOESM1_ESM.docx-0-Gene

Genes (91): ABCA5, ABCF3, ACAD8, AGL, ALG13, ANKRD36C, ARID4A, ARPC4-TTLL3, BAZ2B, BTAF1, BTN3A1, CDC16, CFAP36, CLHC1, CRACR2A, CREBZF, DHX29, DLG5, EEF1A1, ELP1, ERCC5, ERV3-1, FASTKD3, FTSJ3, GLMN, GPD1L, GPHRB, HNRNPU, IFT20, IFT80, IL11RA, INTS13, INTS7, IQCB1, JAKMIP2, LEO1, LTV1, LYG1, MCM8, MFSD8, MYO15B, MYSM1, NBEAL1, NGDN, NHLRC2, NKTR, NOM1, NSUN6, NUP107, ODR4, OSGEP, PAN2, PDZD4, PLEKHA1, PMPCB, PNN, POLG2, POP5, PRP4K, PTAR1, PTCD3, PUS10, PWP2, RAB27B, RABGGTB, RFC4, ROCK1, SLC33A1, SLC35A3, SLC4A1AP, SLTM, SSX2IP, SYNE1, TIA1, TMEM50B, TRAPPC6B, TRMT11, TTC32, TUBE1, UBA7, UTP15, VAMP4, VPS37A, ZBTB35, ZBTB40, ZDHHC21, ZDHHC6, ZFYVE16, ZNF266, ZNF300, ZRANB2
Column: 12967_2015_428_MOESM1_ESM.docx-0-Gene_1; 12967_2015_428_MOESM1_ESM.docx-0-P_Value

Genes (96): ACBD5, AGTPBP1, AKTIP, ARAP2, ATP6V1C1, ATR, BTN3A3, CCAR1, CD226, CDC37, CDC7, CEP78, CLK1, CLK4, COG4, CSRNP2, DCAF17, DNAH1, DPYD, DYNC2I1, DYNLT2B, ECPAS, EDEM3, EDRF1, EIF2B1, EIF4G3, EPM2AIP1, ETFDH, EXOC1, FAM111A, FAM114A2, FARS2, FCHO2, GABPA, GCNA, GMFB, GOLGA1, GOLGA8M, GPRASP1, HCFC2, HIBCH, HLTF, HNRNPA1, HSD17B7, IKZF2, INSIG2, IPO8, IRAK4, KDM7A, KLHDC2, KTN1, LAIR1, MAP4K3, MCCC1, METTL17, MRPS5, MTX2, MYBL1, NAA35, NAB1, NADSYN1, NDUFV1, NPIPA5, NRDC, PCYT1A, PIGN, PIK3R4, POLI, PRKAB2, PRMT9, PRPF39, RASA2, RBL2, RNASEL, ROCK2, RPE, SEPSECS, SRSF2, TGDS, THTPA, TIMM21, TTC13, UBXN4, UFL1, UHRF2, USP16, USP47, UTP6, WDR75, YOD1, ZBED5, ZCRB1, ZNF33A, ZNF502, ZNF70, ZNF75A
Column: 12967_2015_428_MOESM1_ESM.docx-0-Gene_2

Genes (95): ACADVL, ALG6, ARHGAP4, ATG2B, ATP10D, CARF, CASP8AP2, CCDC186, CDK2, CHD1L, CNTRL, CSPP1, DBR1, DDX17, DDX27, DDX42, DENND11, DENND1B, DHX38, DNAJB11, ERBIN, FAM13B, FAM219B, FBXO38, GNPAT, GTF3C3, HEATR5B, HERC1, ILKAP, INPP4A, IWS1, KATNA1, KDM4C, LARS2, MACF1, MAN2A2, MAP3K5, MAP3K7, MC1R, MCM3AP, MINDY3, MORC2, MSTO1, NDUFS2, NEK1, NOL8, NPC1, NPEPPS, NSMAF, NXF1, PARP6, PCSK7, PDCD11, PEX11B, PHIP, PHKG2, PLEKHG3, POLR2B, PPFIA1, PPOX, PSTPIP1, RARS2, RBM26, RBM28, RBM5, RRAGB, SACS, SLC37A3, SMAD5, SMARCAD1, SMC5, SMURF2, SNUPN, SPATA20, SREK1, SRP54, SRSF1, SRSF11, SRSF7, STK35, TAF11, TAF1A, TMEM161B, TRIP12, TRMT10B, TTC3, UBA3, UBR5, VPS8, ZFP3, ZKSCAN8, ZMYM6, ZNF248, ZNF692, ZNF808
Column: 12967_2015_428_MOESM1_ESM.docx-0-Gene_3; 12967_2015_428_MOESM1_ESM.docx-0-P_value_2

Paper: PMC4353456
